Paper: PMC9122264 (part 6 of 7)
Gene lists read by software from the paper's tables and supplementary files (Rummagene). Names were converted to human gene symbols, whatever the organism studied; row order is not kept.

Column: mmc3.xlsx-Mast_cells-Gene_ID
Caption: we analyzed 109,584 cells, resolving 13 general cell types (Figures 2A, 2B, and S2A–S2G; **Table S2**)  Table S2. Canonical cell type enrichment gene list: 13 cell type clusters, related to Figure 2
Genes (829): LYAR, HSPA8, ITM2A, ZFP36L2, SKIL, ITGB1, EVI2A, HPGD, GLA, SUMO3, SORL1, CD48, PPP1R15A, SQSTM1, MED23, EEF1B2, ISCA1, MX1, SS18L2, TSC22D2, NFE2L1, AMD1, IL2RB, FN1, RALA, LMNA, UBL3, APOL6, KLRG1, FLNA, MLEC, KLF4, ENDOD1, SH2D1A, PIK3CB, IL10RA, RHOF, CSF1R, HS3ST1, GAPDH, LIPA, CBLB, PARP14, IFITM1, TGFBR2, CCND1, GCSAML, ITM2B, NEDD9, TLCD4, PPP1CB, NFE2L2, CKS2, ELL2, ARHGDIB, AGTRAP, ENPEP, ADCYAP1, EGLN3, VPS37B, RNF149, TMBIM6, EGR3, SERPINB1, PDE4B, GNB5, SYNGR1, CLIP4, FCGR1A, SERPINB6, PDE4D, SH2D2A, MT-CYB, CNOT6L, PLAT, FNBP1, NIBAN1, ATP6AP1, GATA2, SLC39A3, RABGAP1L, KIF16B, DNAJB4, XYLT1, CD9, ESAM, RPS29, CD74, MAN2B1, CPD, IER3, GRAP2, HSP90AB1, ST6GAL1, PMP22, FAM107B, SAMHD1, CTSL, OPTN, IL13, PPP3CA, LY6E, RIPOR2, RAB35, TIPARP, CYTIP, ARRDC3, PREX1, HMGN3, LITAF, CAVIN2, SCML4, DENND4C, ALDH2, KAT6A, CREBRF, FCRL3, CARD16, TGFB1, DAPK1, EIF5, GPR183, STAP1, FGR, CLINT1, GPX4, S100A4, HES1, CCL1, RAP1B, TBC1D10C, AREG, ATXN1, GNG10, PFDN5, SLC2A3, RNF13, ANTXR2, RORA, NAAA, SDCCAG8, FYB1, NAV1, CDK4, PLXNA2, GZMK, PTGER4, ANXA5, TESPA1, JUN, VCL, NCF2, SMYD2, KCTD12, IL5RA, PRKAG2, PRDM1, PADI2, EIF4G2, CD53, TRAF1, REEP5, FAR1, CLEC2B, ENO1, CD86, GNG2, CLDND1, PAK3, CXCL8, MT-ND4, PTP4A1, GNS, PSAP, TMEM154, ATF3, DNAJC10, STXBP5, NDUFB6, YPEL5, PLEKHA5, HYAL3, GSE1, FTL, BHLHE40, DIAPH1, ALAS1, HCLS1, PRNP, ATF7IP, FGFR1OP2, CTSA, PBXIP1, ZNRF1, MT-CO3, GPAT4, GALC, NSMCE1, ST8SIA6, PRKCH, YWHAB, LAT2, TANK, ATM, MS4A1, NDFIP2, IL9R, CTTNBP2NL, KDM5A, EZR, ZC3H12A, TYMP, IL6ST, TMEM243, USP18, BLVRA, ITGAX, CST7, SCARB2, LXN, CMTM6, KIT, ATP6V0A1, BCL2L11, VWA5A, IDO1, IFI16, LBH, SMARCAD1, INSIG1, ACSL4, RAC1, MPEG1, NR4A3, MYBPHL, MBP, MEF2C, ZC3HAV1, MCTP2, CNIH4, VMO1, BCL2A1, TMEM50A, ETS2, TNFSF13, HCST, TSPO, STOM, CD300C, SERINC5, FCER1A, LCP1, PECAM1, FADS1, TENT5C, C1QB, GALNT2, TAMALIN, ETV3, CSNK2A2, MTHFD1, TCN2, CCNH, PRELID1, KMT2E, DBI, N4BP1, SCIN, IFI30, GPNMB, GNAQ, SYAP1, ALDH1A1, HPGDS, TTC39B, CDKN1B, USP15, GIMAP8, ABI1, CSRNP1, NHSL3, SVIP, GZMH, TUBB6, FGGY, CDC42SE2, ACTB, PODXL, ATOX1, LAMP1, RGS13, MNDA, FUCA1, RESF1, ADA, IL16, RBBP8, PCDH1, BST2, ISG15, CREG1, HARS1, FABP5, SMCHD1, NRAS, TUBA1A, FLOT1, IRAK3, OLR1, IL1B, ITGAL, ZEB2, CD68, ETS1, TRIM24, SLC6A6, IL7, TMEM245, HIF1A, CYTH1, BTG1, VEGFA, DPP7, KLF6, GPR141, SCPEP1, RGS2, CD46, TNFSF10, LTA4H, PLAAT4, SLA, BACE2, SLC2A6, LTB, CYTH3, FCGRT, KLRB1, IL10RB, TBL1XR1, CD83, PDE3A, PTGS1, ANKRD44, SERPINA1, MS4A2, FURIN, EGR1, MARCKS, GADD45A, LGMN, CTSZ, MT-ATP6, MT-CO2, RAB37, RASGRP1, MRGPRX1, VIM, POMP, MAOB, FCER1G, GRN, TTC1, COTL1, FAS, UNC13D, PAFAH2, CLDN1, LIF, AHR, SH3BGRL3, MCUB, ZFP36L1, KLRD1, AIF1, PTPN1, PRSS57, MGST3, PPT1, ABRACL, ZBTB38, FOSB, PPP1R12A, CAMK4, PRG3, CD22, ITCH, GSAP, MLPH, TP53BP2, ATPSCKMT, MAPK6, CD8B, HS6ST1, FTH1, SLC25A6, DUSP1, ZFAND5, ADD3, AGAP1, CD44, ANXA4, CDV3, CCR5, SCN9A, ALPK2, CPA3, APOBEC3C, SORT1, SHISA5, MITF, TXN, TNFSF13B, GPR171, EMB, UBE2J1, TAB3, PRXL2A, ATG3, CMAS, NUDT4, TUT7, LNPEP, ANXA1, RGS1, DDT, CCDC88A, TMEM123, SCIMP, TNS3, LYZ, CPM, FCRL5, DPYSL2, SSR4, JMJD1C, CSF1, DHRS9, SH3BGRL, TSPAN2, LAPTM5, SATB1, MEF2A, UBA7, RAB8B, RPL22L1, PHACTR2, PNRC2, TSPYL2, HCK, POLR1F, MCTP1, SLU7, IL33R, TNFRSF1B, DDX17, S100A6, SLC39A10, AIM2, GLIPR1, CD14, LSP1, DUSP5, HNRNPUL1, GNA13, TUBA8, PRG2, DUSP10, RAPGEF1, GSTM5, HSD17B12, FUS, IRF8, CAVIN1, APOL2, USPL1, IDS, CD8A, LAP3, BASP1, MYCBP2, ZBTB20, USP3, CD47, APOE, CD36, MAST4, PLXNC1, EHD4, RGS10, SRGN, EVL, CD27, TCEAL9, GIMAP4, SLC18A2, TLE3, MBNL1, ESYT1, TAGLN2, CALHM6, G0S2, MDM2, CD63, GIMAP6, PAM, CLU, NDST2, PFN1, GZMB, NFKBIZ, JPT1, WARS1, TNFAIP3, PMAIP1, REEP3, TAGAP, GSTP1, ADA2, ITGB2, PIK3R1, BEX4, ITGA6, CD5, ARF6, USP33, IL13RA1, RPL14, SMARCA1, ANKRD27, MS4A7, RAB44, USP36, UCP2, SLC38A1, RGS18, ITM2C, SLC45A3, CD38, BIRC3, GLTP, CD2, BMPR2, ACTR3, PLBD1, ATP5F1E, SNRK, LST1, ARHGAP45, RPA3, GLIPR2, FOXP1, SYF2, MYH9, GLUL, TIMP1, IL2RG, OSBPL11, BNIP3L, ACSBG1, GPCPD1, RNF11, FCRL2, DAAM1, RBMS1, SIGLEC6, PCNX1, CLIC1, RPS6KA5, OAS2, S100A10, TUBA4A, UHMK1, APOC1, RAD21, APP, CD3D, AP1S3, S1PR1, CCDC82, CXCL10, IGSF6, TACC1, B2M, PSTPIP1, PPP1CC, FMN1, PSMA7, STK17A, F11R, FCMR, PSIP1, CFD, ANXA2, CHN2, ENPP4, PAPSS1, CCDC167, HDC, BCL11B, CD3E, ARPC1B, CD69, CD6, HINT1, GNPTAB, SFT2D1, SH3PXD2A, SAMSN1, ABLIM1, AKNA, ACER3, CPEB4, ATP6V0C, PNRC1, PRKX, PGAP4, GIMAP7, LMO4, ZNF704, ARHGEF12, CLEC7A, ATF4, SOD2, TMED3, RAC2, DENND2D, RPS15A, PRDM8, STK10, CD84, HACD4, DST, SLC60A1, TRIM22, TIGIT, KIF13B, CYFIP2, RAB27B, CYRIB, PTPN2, PRKCB, C5AR1, CFAP36, RTF2, NR4A1, LRP1, NAP1L1, PARP8, NEK6, GPRIN3, GPR65, JCHAIN, BEX3, DRAM1, C1QA, ADAMDEC1, NR4A2, PLEK, NPC2, ECM1, CD55, SPECC1, CALM1, DDX6, P2RX1, TFRC, GLG1, ZMYND8, GPX1, PLXDC2, P2RY14, ARL5A, SLAMF7, GADD45B, SLC25A30, TMSB4X, NABP1, FAR2, HVCN1, IGF2R, SMAP2, CTSC, LCP2, ARPC5L, AHNAK, ENPP3, TBC1D9B, CD28, BTK, CLEC2D, RGCC, ATP2B4, FAM3C, NINJ1, CD82, LBR, RBPJ, GGT1, ARID5B, TENT5A, WDR45B, CTSH, PTGS2, FECH, SPOCK2, WDR46, RAP1A, ITGA9, ERO1A, GALNT1, ATP6V1B2, WNK1, ITGA4, SIPA1L2, GSTM3, ALOX5, AKAP13, INTS9, SNX10, CALCOCO2, SAV1, CMA1, ASAH1, GNPNAT1, SLC24A3, PYCARD, HBS1L, SLC43A3, BIN2, CAPG, C1QC, FCGR2B, CD300LD, DNASE2, DOCK8, VOPP1, TBC1D14, RHOJ, MTHFD2, PRCP, PLAC8, CCND2, NCKAP1L, AFDN, SPATA13, EPB41L1, ALOX5AP, FAM110A, HOPX, RAB27A, GYPC, RMDN3, STX3, PLCG2, EMILIN2, EML4, MFSD1, ARL5B, NIBAN2, NKG7, BLOC1S2, OSBPL8, TOB1, STK38, CIB1, ITPRID2, ARHGAP30, ARHGEF6, LPAR6, CXCR4, CD3G, PKIG, RNF213, PKM, GCC2, CCDC50, LAX1, PTPRC, PCNX4, RASSF5, P2RY10, RNASE6, ICOS, HMGCS1, CTSB, ACP5, CD247, CST3, LTC4S, MX2, KCTD20, TXNIP, CNST, LPCAT2, KCNA3, BTG2, CPVL, SNAP23, GNLY, SFRP4, MEIS2, MPZL1, ISG20, HS2ST1, DDAH2, NUCB2, SAMD9L, TRAM1, DHRS7, APOBEC3H, NFKBIA, ITK, SYNE1, SDC2, IL7R, FADS2, ABCC4, MAPRE1, SYPL1, GLO1, FOSL2, CORO1A, H3-3B, XRN1, CAT, TMEM263, PRF1, EPSTI1

Column: mmc3.xlsx-Neutrophils-Gene_ID
Caption: we analyzed 109,584 cells, resolving 13 general cell types (Figures 2A, 2B, and S2A–S2G; **Table S2**)  Table S2. Canonical cell type enrichment gene list: 13 cell type clusters, related to Figure 2
Genes (769): EIF3K, CPVL, PDE4B, GPR84, CDC42SE2, RALA, FYB1, NUCB1, KDELR1, RPL39, SMCHD1, HNRNPA1, BRD2, RPS21, IL1R2, RPS5, TMEM140, CD69, CXCL10, RPL21, TRIM22, RAN, RPS28, FCGR2A, PICALM, SERPINB1, RPL26, RPN2, TMEM120A, CFL1, OSTM1, LITAF, TFRC, NAAA, RNF114, NIN, PATL1, IFIT2, CXCR2, SUSD6, RASSF2, NCF2, ALOX5AP, SAT1, JAK2, LTA4H, SCP2, RIGI, TUBB6, TOP1, SLC40A1, RMDN3, CD4, MTDH, SSR4, MIER1, NAIP, TIFA, NUCLEOLIN, TXNDC17, CTSS, CFLAR, PPT1, PECAM1, TRAFD1, CSTB, P2RY13, LIPA, EZH2, P4HA1, RNF149, RPLP2, RNF19B, RPS7, DDX60L, RIPOR2, RBCK1, IRF9, IFIT5, PKM, PABPC1, HCLS1, RPL5, UBE2L6, NFKBIZ, FNIP1, PRCP, DDIT3, AZIN1, SERPINE2, ZNFX1, PDIA3, SOD2, PYCARD, DUSP6, FOSB, TAP1, ARL11, FPR1, PIK3AP1, BAZ1A, ASAH1, ALDH1A1, RAB21, RPL32, JAML, RARA, LBR, CASS4, RPS13, ATP5PD, RNF213, GBP2, LIG1, ATP5F1A, OLR1, NACA, CASP3, PMAIP1, CD53, CPM, SAMD9L, DBI, S100A6, XRN1, CCL3, SCPEP1, IFI35, RPL10, NMI, NAP1L1, RHOH, BTN3A1, RGS1, CTSD, TENT5C, ACP5, EID1, CSF3R, SLC25A37, CD36, N4BP1, DRAM1, RSAD2, S100A8, CAMP, RPL10A, SDE2, CCDC88A, TANK, DNASE2, NACA2, PSMB8, PIM3, APP, FGR, EIF3E, OSBPL2, YWHAE, TXNIP, ISG20, IVNS1ABP, LAMP1, ITGB1, RPLP0, RPL35A, RELT, ZNF267, CEP85L, PARP8, RACK1, PSMB7, CALCOCO2, CYTH4, CACYBP, RIT1, RPLP1, CHMP3, NFAM1, TNFRSF1A, IFITM1, DAZAP2, CPA3, ETS1, COMMD6, POLR2D, IGF2R, UBA52, RPL3, SLC16A3, HSD17B12, NAMPT, RPS20, TLR4, FN1, RIPK2, TGOLN2, TOR1AIP1, SRSF3, EIF5A, COPS9, LMNA, RPL18A, OASL, B2M, EEF2, NDUFS5, ABTB1, ATF3, NIBAN1, PAK1, ADGRE5, PACSIN2, TLR2, ST3GAL4, APOC1, BNIP3L, TUBA1B, ARRB2, TNFSF13B, PARP9, BLTP1, SNX20, RPL22, CD63, LRRK2, ATP5IF1, LAP3, AKR1B1, ID2, BCL2A1, CKS2, ABHD2, SOCS3, ALPK1, FUOM, PTPN12, TNFAIP2, GRN, DNAJA1, AFF1, IFNAR1, ADA2, LRIF1, HOPX, RPL7, ISG15, HEXB, RGS18, OSM, RPS29, ARL6IP5, ITM2C, CDC42SE1, ARID5B, GPR183, CYRIB, FCER1G, CXCL8, FCGR2B, GNG2, AGK, MT-ATP6, SLAMF7, TRIM25, STAT3, MS4A7, SORL1, SGMS1, CD86, PHACTR1, S100A10, CSF2RB, PTEN, RPL38, RPS24, PAK2, MYLIP, CTSZ, IGSF6, LYST, IRF8, GPR65, RPL28, CDC26, GK, JUN, SERF2, ITM2A, SEC11C, TRIB1, MLEC, RESF1, ATP5MK, DYNLL1, CHD1, PLEK, CERT1, EIF3A, APOE, G0S2, PARP14, WAS, MPEG1, ICAM3, SELL, FUCA1, FDX1, LASP1, CCRL2, TPD52L2, CALHM6, WARS1, NR4A2, AFTPH, XPO6, IL13RA1, SERPINA1, HERPUD1, CTSA, TAGAP, LSP1, CD83, CFP, ARHGAP26, GLUL, FNDC3B, ICAM1, CCPG1, CCDC50, OAS2, IDH1, AIM2, RBM47, CD68, RPS6, CYSTM1, ANKRD13A, GPNMB, RGCC, CYRIA, DNTTIP2, EMB, RILPL2, NIPA2, GSAP, GLRX, PFN1, NT5C2, STEAP4, EMP3, CCNG2, EIF4G2, MAP1LC3B, PSAP, YPEL3, TYROBP, LGMN, CD300A, COXFA4, ITGA6, MCL1, PSTPIP2, CCDC186, VAT1, RHOA, GADD45B, RPS18, ARHGAP18, RPL15, YWHAQ, GABARAPL1, BRI3, NDUFC2, RGS2, RNH1, RPL9, MEFV, DUSP1, SPI1, HNRNPDL, PSMB9, RPL22L1, SLK, IFI44L, RPL27A, PTMA, EGR3, BUD23, PLXDC2, TNFAIP6, LPCAT2, LYN, MAP4K4, UBB, TMSB10, SAMD9, SQSTM1, CREBRF, MACF1, MORC3, RPS25, P4HB, ALDH3A2, TALDO1, ATP13A3, RPL18, NFKBIA, PTGER4, TBK1, EIF2AK2, FLOT1, SPCS3, CD274, PTAFR, G6PD, GSPT1, NCF4, CFD, HERC5, ATP5MF, ATOX1, CSRNP1, MIF, STN1, SRGN, SLC25A3, HCK, TRANK1, TSC22D1, WBP2, DOCK5, LYZ, GPX4, MAN1A1, MNDA, PEA15, IFNGR2, AHNAK, LAT2, SCARB2, MYD88, IL7R, PPP1R15A, MDH1, CD55, USP15, MTHFD2, SLC43A2, NUPR1, MX1, ADAM8, LGALS1, MX2, VCPIP1, ATP5MC2, ADAMDEC1, CEBPB, PRR13, KATNBL1, ADIPOR1, C3AR1, PHF20L1, ENO1, MGST3, RPL4, RPS15A, CD84, VASP, SAMSN1, STX3, NSA2, PRDX1, PRSS57, RNF13, GABARAP, PELI1, TRAF1, TMEM154, ADAR, NBN, BTG2, FTL, CLEC4E, SASH3, TNF, RPS27A, GAPDH, DTX3L, FAS, CNDP2, APOBEC3A, TXN, SEC62, SDC2, PTGS2, ZFP36L2, IL1B, DENND4A, SYK, CD38, PLD3, VIM, RPS23, PTPN6, TMEM71, ATP6V0C, FCHO2, TRIM5, IRAK3, DDX60, ANTXR2, CXCR1, TSPO, SUCNR1, FMNL1, SLC11A1, ZNF331, RAF1, RPL37, RPS3A, LST1, CTBS, CST3, CD59, EAF1, ARHGAP25, PNRC1, RPN1, SEMA4A, OSBPL11, GPSM3, CANX, PI16, IFI6, IL10RB, LY96, ALDH2, SLC15A3, AREG, NR4A1, TMEM14B, APOL6, GSTP1, ABRACL, IFIH1, ANXA3, PRNP, STAG2, MT-CO2, TAP2, PTPRE, RNASET2, NBR1, TNIP1, PGD, CRIP1, TNFRSF14, C5AR1, C1QB, IL16, EVI2A, DNAJC10, HSP90B1, RNF130, HMGB1, PLAAT4, LPGAT1, GADD45A, CALR, GPX1, EEF1B2, HBP1, SLC25A5, TNFSF13, CREB5, ATF6, RPL14, BCL3, SECTM1, CIRSR, CLEC4A, RPS19, SP100, CREM, ATP5PF, BID, MXD1, CMTM6, NUMB, C1QC, COTL1, ANXA5, ZFP36, KLF6, FTH1, FFAR2, NOP10, ZC3HAV1, TUT7, GNG10, ST8SIA4, KTN1, SP110, DSTN, SLIRP, WIPF1, RPL13A, TM6SF1, LCP2, KCNJ2, STX11, OGFRL1, SFPQ, SMAP2, TACC1, JCHAIN, TMBIM4, EZR, MAFF, UCP2, ACSL1, SGK1, LMNB1, RPL37A, RPS12, SLC31A2, AHR, CAPG, YWHAB, NCF1, IFIT3, ERO1A, APOL2, RPL13, BACH1, PLAUR, EFHD2, ABCA1, MEF2C, SLC43A3, CTSL, ANXA2, SEC14L1, KLF4, TNFAIP3, RARRES1, RPL24, NR4A3, LFNG, ATP6AP2, CGAS, GTF2B, HSP90AB1, SLC35E3, RICTOR, NDUFA11, PLBD1, CTSC, TMEM176B, SH3BGRL, DEDD2, MITD1, IL6R, IRF1, RPL31, BORCS7, RPL30, TIPARP, ZNF292, IFI27, TAF7, RGS19, VMO1, SNAP23, C1QA, IRF7, SLC35A5, SLC25A6, CHMP2B, R3HDM4, LIMK2, YWHAH, GMFG, IDO1, ATP5PO, FABP5, CTSB, EVI2B, KDM6B, CSF1R, PXN, NPC2, GCA, ELOVL5, RPL35, NT5C3A, CCL5, UBR2, TOB1, ATG3, MSL1, NABP1, GLIPR2, WBP1L, RPS8, GRINA, ANXA11, IRF2, ANXA4, SSH2, PEBP1, LACTB, MARCKS, CCT3, ATP6V1C1, SEC61G, RPS11, CD74, NFIL3, TIMP1, IL1RN, IER5, ARL5B, AKR1A1, SELPLG, INSIG1, ZNF24, EEF1G, EIF3H, ANXA1, MSRB1, VAMP8, SERBP1, RPL41, CD14, LAMP2, MS4A1, MMP9, CTSH, MDM2, GRK2, VCAN, RALB, IFI30, RPS17, IFNGR1, PPIB, TLR6, IL1RAP, MMP25, EPSTI1, PITPNA, EHD1, IFIT1, UBE2B, IQSEC1, ATPSCKMT, RPL11, RGS10, EEF1D, CLEC2B, STK4, ARRDC2, RASSF5, LMAN1, PDIA4, ETS2, S100A9

Column: mmc3.xlsx-pDC-Gene_ID
Caption: we analyzed 109,584 cells, resolving 13 general cell types (Figures 2A, 2B, and S2A–S2G; **Table S2**)  Table S2. Canonical cell type enrichment gene list: 13 cell type clusters, related to Figure 2
Genes (993): KLF10, PHB1, UGCG, USP34, N4BP2L1, SPATS2L, NUPR1, VASH2, EPHB1, THEMIS2, LY6D, ANXA6, TXNIP, APOC1, SLC25A6, ID3, IRF2BP2, HRH2, CD2AP, NDUFA3, SAT1, PRXL2A, SOX4, TLR4, KLF3, ERAP2, SWAP70, FGR, PIMREG, CRACDL, SH2D2A, IL6ST, TIMP1, RUFY3, TPI1, CAST, HNRNPDL, ETS1, SLC38A5, UBE2L6, ARHGAP25, MT-CO3, NAP1L4, CPD, NPC2, YWHAH, SLC6A6, EGR1, TACC1, TIGIT, ACAP2, CDC42SE1, DRAP1, EMP3, MX1, CHCHD2, TGFBI, CCPG1, DENND1B, FMNL2, TUBA4A, TNFAIP3, PIGS, MICAL1, RBPJ, KMT2A, CD3E, CCND2, LPIN1, CISD3, ARHGAP24, HK1, RELT, PYCARD, CPA3, BCAS4, AREG, NPTN, CLEC4C, RAB35, CST3, JUN, CD38, PRSS57, GPR65, CFL1, SUPT4H1, NCF2, AMZ2, DNTTIP2, NGLY1, DENND2D, WDFY4, CLEC2B, ADA2, WNK1, RPS26, TRAM1, GTF2E2, VEZF1, TPM4, TAGLN2, FRMD4B, ARHGAP5, UBL5, FAM178B, PLXDC2, SENP7, CD164, CD14, CSTB, TMSB10, PRDM1, CD55, TOLLIP, LBH, AMD1, LTA4H, MGST3, SLC25A4, ELK4, IRF2, FLT3, EIF3K, AHR, CTSA, MAD2L2, ITK, CCL5, PPP1R12A, GIMAP7, NCF1, MYD88, CSGALNACT1, NDUFA2, CD151, ZC3H12A, ECHDC1, CD3G, SRP14, ZC3HAV1, FN1, GPRIN3, GZMK, TAX1BP3, CARD11, IL6R, VPS37B, PMEPA1, PPM1J, SEC62, FCRLA, CD68, LDLRAD4, MEF2C, FHL1, CD6, RNF149, PTBP3, RMDN3, EFR3A, APOBEC3C, PICALM, PANX1, SH3BGRL, ACSL4, MEF2A, GRN, ALDH3A2, CTSC, SHTN1, ROBO2, TNFSF13, HSPD1, UBE2E1, SYNGR2, RTN4, JCHAIN, FCGRT, TMEM154, PTPN1, IGSF8, SMIM14, DMD, S100A4, DST, NR4A3, RNF213, SSR4, PSIP1, STX11, ZNRF2, SMIM5, SMARCA4, PARP8, LIPA, TNIK, CPM, ECE1, USP38, SLAIN2, CIB1, SDCBP, CARD16, SRSF5, EIF5, FAM53C, LMNA, ADGRG5, SCML4, RAB15, NANS, SEMA7A, PSMA6, FOSL2, FAU, GIMAP8, SARAF, CBX6, ANXA1, ST3GAL1, ARHGEF1, EIF3F, GDI2, AKNA, KLRF2, CD3D, CASP3, TLR7, SEC61G, LST1, TLE5, KIF5B, PPP3CA, SPG21, SCIMP, ELOVL7, MSRB3, ARL2BP, CDH15, ZC3H7A, CD2, IFNAR2, DERL3, AIF1, HSPA14, VAMP8, ARHGAP18, RASSF1, MS4A1, LTB, TCF4, AK2, VDAC3, TNFSF8, KIAA0930, BASP1, HERC1, SQOR, BCL11A, KCNIP3, P2RY14, FNIP1, HSH2D, PEA15, SCARB2, CCDC167, BMF, RAP1B, MTDH, LYN, RNASEH2B, NIBAN3, CAPZA2, CHPF, TXN, RPN1, ISG15, CCNDBP1, CXXC5, TM9SF2, CDKN1C, PLD4, BLVRA, CNST, H3-3B, ATP6V1G1, RAB8A, RSRC2, PACC1, CREBRF, VOPP1, KAT2A, EMILIN2, BPTF, SMIM3, MRPL21, CALCRL, ASF1A, VASP, PTCRA, AKAP13, EGLN3, TRAF3IP3, TRAPPC1, ID2, CIITA, SLC44A2, REXO2, HMGB2, SAMD9L, NDFIP1, FTL, TGOLN2, GZMB, ANKRD37, ITGA6, NUAK2, SGTA, ATPSCKMT, LITAF, ILF3, HOPX, ATF3, YWHAZ, GIMAP4, IL4R, ERO1A, FBXO6, EED, FKBP2, CYTH4, ARID5B, TANK, STOM, MYADM, APOE, IDH3A, GABARAPL1, ATP1A1, DIAPH1, MSN, ALDH1A1, PUM2, ELF1, CRIP1, CALHM6, RRBP1, C1QBP, NGFR, KCNE3, F2RL1, C1QA, CYTIP, TSC22D3, TUBB2A, MAP3K11, IRF7, MED29, ARPC3, NR3C1, GEM, ZBTB38, VMO1, CXCL16, SAMSN1, HSP90AA1, MPV17L2, CASP1, RPN2, SEC63, UBE2A, GLIPR2, ASAH1, SNX9, TSPAN13, IL1B, YPEL5, TNFRSF14, GPNMB, IRF2BPL, SVIP, KRTCAP2, TRA2B, NCOA2, MRPS21, RGCC, AP2M1, PNOC, BICD2, IFI27, CCDC186, TNFAIP8, C1QB, PDIA3, TMEM184B, CD36, KITLG, ATP13A2, CSF1R, N4BP1, NAXE, PFDN6, ERP29, CTSZ, PPT1, ZBTB10, DHRS7, TCIRG1, LYAR, GNLY, CD8B, CNDP2, MTHFD2, RC3H1, FAR1, KIFC1, OPN3, ITGB1, PRPS2, MANF, PKIB, ITGAX, AHNAK, ARRDC3, ETF1, RNF13, ZFP36, PLAUR, LYZ, IFI6, HECA, BTN3A1, CPEB2, CCDC88A, CHURC1, ADAM22, PSAP, MNDA, MTMR9, EIF1, APOBEC3H, HSPA5, RASGRP1, PLEKHD1, CXCL8, ICOS, GNA15, TMEM123, COMT, TAGAP, PRDX5, TFRC, GAPDH, ITM2A, RAB29, NR4A2, APOL6, TMC4, EEF2K, CNP, TMEM43, TUBB6, GSDMD, SYTL2, IFT54, SMAD7, EIF5A, COMMD10, DDOST, MACF1, LCP2, CEBPZ, MFSD1, MKKS, SET, PXDC1, UBE2E2, REEP3, PSENEN, BAK1, PIK3CG, IRF8, OPTN, UNC93B1, SETBP1, SERPINB1, CDC42SE2, SLC1A4, NEK7, RCSD1, SND1, THOC7, LGALS1, PRF1, SRI, GSN, BTG1, GNB5, CHRNE, PTPRE, GALNT1, CTSL, ATF5, MYO6, TUT7, RAB31, USP36, DNAJB11, ZNRD2, SH2B3, ARFGAP3, ATF4, FZD1, RORA, SERP1, CANX, LY6E, RAP1A, SULF2, LGMN, ITGAL, DDX6, TMSB4X, NUCB1, ROGDI, IL2RB, FCGR2B, NFKBIZ, PTGER4, RNF126, RNASET2, GYPC, SLC20A1, BLNK, TSPO, SLAMF7, FLNA, APOL2, DDX60, SDC2, ABLIM1, MPZL1, SDC4, KLRD1, DNAJB9, PSTPIP1, SIGLEC12, ZNF331, HSP90B1, MAP1LC3B, GSTK1, CCDC50, SOS1, AZIN1, FCGR1A, PRKCH, GABARAP, MED13L, MYL6, ITGAM, SELENOS, RGS18, NAMPT, S100A6, MTREX, TMED2, SLFN5, PRKRA, NKG7, RPS3A, CALCOCO2, LMAN2, KPNB1, CDKN1A, GIMAP6, CFP, CST7, CFD, ZFP36L1, ETS2, NDUFB2, CUX1, MCUB, PPP1R14A, QSOX1, NIBAN1, CD52, WIPF1, ENO2, TP53I13, RAB8B, NEDD9, ERGIC1, SLC35E1, SNX10, DRAXIN, REPIN1, ABI1, RPS27L, TBC1D10C, TYMP, CKS2, MAPK6, CD63, NIPA2, FOXRED1, SERF2, CD4, ATOX1, OSM, TOB1, SH2D1A, NR1D2, SRGN, GZF1, HIP1, PLD3, FCMR, SDHB, RILPL2, ISCA1, BZW1, CLCN5, PABPC1, LAMP2, RESF1, TP53BP2, ATP2B1, LAT, ANXA4, CD69, JAML, ORAI1, ISG20, THOP1, MAFF, C1QC, NXT2, RBM25, ANXA7, TTC24, LILRA4, ACTR2, ZDHHC21, RPL22, BATF, ZEB2, PIK3R1, ARL6IP1, EIF4A3, ABHD13, RFLNB, SPOCK2, MAP2K6, SPCS1, VARS2, SLC7A5, PRMT9, SLC25A5, CSF2RB, MT-CYB, SGK3, MPEG1, KLRB1, TNNI2, FAS, FTH1, DDX5, CD47, TOMM20, ETV6, CBFA2T3, APMAP, ITCH, BCL2L11, TAMALIN, NUDT4, MGST2, EVL, EHD4, STK4, ACAT1, ZBTB18, SCPEP1, SKAP1, ANKRD44, CNIH4, CD8A, MFNG, PSMB8, STAMBPL1, NDUFS5, ATP6V1B2, CHD9, KLHL6, LTV1, IL7R, ETV3, TMEM176B, ZNF706, NUP62, CALM3, SIRAL2, GPR183, CSNK2A1, CD84, HVCN1, TYROBP, IFNAR1, TNIP2, OLR1, PLAAT4, RBMS1, MED26, ITM2C, MT-ND3, PARM1, SLC16A6, FOS, RNH1, SSR3, ST3GAL4, PPIB, CBX3, STK24, MT-CO2, SEC13, NABP1, CALM1, HNRNPA2B1, PRDX1, NDUFA9, LIMS1, PTPRC, FCHSD2, EZR, P2RY10, PROS1, ST6GAL1, RPL10, HIF1A, CERS6, PLAC8, CD27, FBXW11, PRKCB, IFI27L2, MILR1, RNF5, GPR34, CLEC7A, DNMT1, LAMP1, VIM, PTRHD1, WARS1, MGAT4A, SELPLG, METTL21A, RPS11, MAP3K8, CNPY3, CD48, SERPINI1, RNASEK, USP47, LRRC8C, RASA2, FAM3C, HINT2, CREG1, SLA, GNG2, RPS6KA4, SUSD1, CHMP1B, GAB1, EPSTI1, ITM2B, CPVL, PTP4A1, SYTL3, BRI3, C5AR1, SYNE1, FKBP5, NINJ1, SIK1, CD28, CTSD, GPBP1, CCDC59, TFCP2, SERPINA1, BIRC3, SEL1L3, PLEKHO1, IFITM1, ADAMDEC1, PIM3, ERBIN, CHD2, LAMTOR5, HERC5, BORCS7, PTPRS, TBC1D8, ARL4C, PMAIP1, TRAF4, PLEKHA2, LGALS3BP, PHACTR1, IL16, TMX4, PLIN3, IL18R1, GTF3A, CD9, PKM, AIM2, RPS8, NMI, FBXO31, STAT3, PLXNC1, SELL, PACSIN1, SERTAD1, LRRK1, LGALS3, CREM, RPS9, LAP3, ADAM19, XPC, SEC61B, MTPN, NFE2L1, ITGB2, CPPED1, MIER1, MYLIP, RHOC, ANXA2, KAT6A, SMARCA5, KCNA3, SLA2, GAS6, HERPUD1, PRPSAP2, GLUL, KLF6, RACK1, PTEN, PARP14, ENO1, CLEC12A, NAAA, AP1S2, ADAM8, MS4A7, FYTTD1, G0S2, ALG5, SNX18, FGL2, SNRK, GZMH, SLC8A1, CAB39, CD74, SGK1, ALDH2, TMEM59, TIPARP, FOXN2, RBM3, MARCKSL1, SPATA13, TBC1D9, MGME1, TMBIM1, HEXB, GPX1, PLP2, RUNX2, MT-ND1, AGTRAP, SUB1, TKT, PPP1R14B, PDCL, C2, SRSF7, MOB1A, NSDHL, TNFSF10, LYST, APEX1, FUOM, DNASE2, RAB27A, NUFIP1, CREB3L2, ARF4, IGSF6, ZNF148, MAPKAPK2, CDK5R1, RAB4B, SEC11C, GABARAPL2, SPCS3, S1PR1, CELF2, RAB27B, WDR41, S100A11, RB1, LPGAT1, SCN9A, PTMA, LANCL2, RBM17, CALR, TEX2, ST6GALNAC4, RAC1, NDRG1, RARRES1, SLIRP, RALB, RPL15, ZDHHC17, CAMK4, LSP1, SRSF3, SNAP29, MT-ATP6, BCL11B, FIS1, MBP, RAD21, SOD2, INSIG1, OXSR1, SETX, HYOU1, CLINT1, RAB37, KARS1, SS18L2, RUBCNL, DBNL, PDIA6, BTBD3, CLNK, CXCL10, OSTC, HIVEP1, EPS8, MT-ND4, FUCA1, THBD, MGMT, GADD45A, SKAP2, BTN3A2, GNS, SEMA4A, UBE2J1, NUCB2, KCNAB2, UBL3, CLEC2D, YWHAQ, CD83, CD44, CHD3, STMN1, SLC25A3, IDO1, MGAT1, SRSF6, HACD4, FAM107B, RASSF5, FABP5, BNIP3L, SORL1

Column: mmc3.xlsx-RBC-Gene_ID
Caption: we analyzed 109,584 cells, resolving 13 general cell types (Figures 2A, 2B, and S2A–S2G; **Table S2**)  Table S2. Canonical cell type enrichment gene list: 13 cell type clusters, related to Figure 2
Genes (379): RNASEK, MSN, ANXA1, CD59, HNRNPK, CSF1R, HSBP1, AKAP13, SPCS3, DBI, TMBIM6, TPP1, HSPA5, RNASET2, EIF3A, PTTG1IP, IL13RA1, KCTD12, LYZ, UBC, ARPC3, ATP5IF1, C1QC, UBE2D3, PRCP, STAT1, JUNB, BTG2, JUND, DDX17, G0S2, C5AR1, RBM3, STOM, XRCC6, C1QA, CPVL, HMGB1, LCP1, MS4A7, CST3, ERO1A, ARHGAP18, TNFSF13B, PJA2, CA1, ACTB, SNX10, SCARB2, HEXB, DHRS7, HSP90AB1, EID1, HSPA8, ATP6V1B2, CD164, GAPDH, SLC25A5, GYPA, RARRES1, CD63, ARF1, BZW1, SRI, ATP5PD, TLR4, CAST, OSM, PECAM1, TSPO, NCF2, HIF1A, BNIP3L, SERINC1, CD36, TMEM59, PRSS57, SAMSN1, OLR1, M6PR, IL1B, MTDH, CAPG, CD68, CD14, CD74, CANX, S100A6, NUCB1, ARPC2, TGOLN2, CTSH, VAMP8, PLXNC1, CCDC50, JUN, PARP14, LAMP2, GRN, RGS1, H3-3B, PSMA4, NR4A2, AIM2, CTSA, CXCL10, TIMP1, APOC1, TNFSF10, SRGN, FUCA1, GLIPR2, NR4A3, KIF5B, SELENOS, WARS1, TPM3, ACSL4, TXNIP, SLC25A6, DPM3, ITGB1, EIF5, ARF4, CTSZ, NUPR1, ATP6V1G1, LMNA, PEA15, GPNMB, SDCBP, CALR, SSR4, P4HB, CFD, MOB1A, GRB2, SLC2A3, HNRNPU, MX1, ATF3, NR4A1, TFDP2, MTHFD2, KLF6, PLD3, GDI2, LITAF, LTA4H, SDF4, LAT2, ITGB2, MT-CO3, LGALS3, NDUFA2, ARL5B, CHD4, PTGES3, ATF4, PSAP, RAN, TNFSF13, IFI6, EIF4G2, CSTB, IFIT1B, CPM, YBX1, MAN2B1, PCBP1, ANXA5, CALM2, ARPC1B, STAT3, MT-CYB, PMAIP1, CNDP2, TAP1, SNCA, ITM2C, ZFAND5, DUSP1, SMARCA5, NUCKS1, BCL2A1, RGS2, ARPC5, PNRC1, FOS, ITM2A, PABPC1, PSME2, NINJ1, DNAJA1, TYROBP, IER2, GNAI2, CTSB, DDX5, WSB1, RHOA, SERBP1, ALAS2, SERPINB1, TIPARP, ETF1, ATP6V0B, NFKBIZ, OSTM1, APOL2, NPC2, DNASE2, BHLHE40, ZFP36, ANXA4, EIF3F, PTP4A1, VMO1, TNFAIP3, ATP6AP1, ACTG1, CD86, IRF8, FCER1G, TUBA1B, CDKN1A, PLEK, HERPUD1, ALDH1A1, NFE2L2, ALOX5AP, TPI1, IFI30, CPA3, ASAH1, HSP90B1, ICAM1, CTSL, IDO1, FCGRT, MFSD1, ACTR3, EGR1, MATR3, ALDH2, LAP3, ADGRE5, ADAMDEC1, ARL6IP1, CCDC88A, NFKBIA, GPR65, PRR13, MLEC, FTH1, ARPC4, EMILIN2, CAP1, HSP90AA1, AIF1, S100A10, HBB, PSENEN, PSMB9, TXN, CAPZB, CXCL8, SQSTM1, HBM, ATP6V1F, PLAC8, ENO1, TMEM176B, FGL2, TMBIM4, CD44, IGSF6, VIM, ACP5, CALHM6, PEBP1, CTSD, CD83, KLF4, GABARAP, STMN1, HNRNPA2B1, COTL1, GNG10, C1QB, RAB31, PPT1, CFL1, CLIC1, DNAJC10, FN1, RAC1, TSC22D1, IER3, GSTP1, ACTR2, ISG15, RILPL2, LAMP1, GADD45B, REEP5, CNIH4, RNF13, COXFA4, SAT1, AREG, YWHAE, ATP6AP2, PFN1, GNS, EZR, YWHAB, PSMB8, OSBPL11, TALDO1, CAPZA1, PLEKHB2, MGST3, LYN, EIF3K, TKT, XBP1, LIPA, FKBP8, GMFG, APOE, ANXA2, ATP6V0C, PPIB, PPP1R15A, SH3BGRL, MPEG1, RMDN3, CMTM6, EIF5A, AHR, SERPINA1, ITM2B, ZFP36L1, SERF2, PRDX1, PLXDC2, S100A11, PDIA3, ELL2, LGMN, FOSB, SOD2, PRRC2C, ATOX1, CTSS, IQGAP1, CLTA, ISCA1, FABP5, CD69, MT-CO2, MNDA, ITGAM, WASF2, CTSC, CXCL16, SGK1, SYNGR2, FCGR1A, PSMA7, RNF213, PDE4B, TLN1, GLUL, INSIG1, IFI27, DNAJB1, TAGLN2

Column: mmc3.xlsx-Endothelial_cells-Gene_ID
Caption: we analyzed 109,584 cells, resolving 13 general cell types (Figures 2A, 2B, and S2A–S2G; **Table S2**)  Table S2. Canonical cell type enrichment gene list: 13 cell type clusters, related to Figure 2
Genes (893): NECTIN2, EPN2, RPS25, CPVL, ICAM2, FAM171A1, PLEK, RPS20, IL18BP, MT-ATP6, C1QA, CTSZ, RPS18, CCL5, CD63, RSRP1, TGFBR2, AFAP1L1, PDE4D, FBLIM1, PFKFB3, CARHSP1, YBX3, AKR1B1, ITIH5, HDAC7, RPL10, SH3GLB1, NPR1, MAOA, ARRDC3, TINAGL1, DGKE, ZFP36L2, CLIC4, CAV1, UHMK1, FERMT3, RCN1, CXCL16, ATP5MG, PTP4A2, PGRMC1, IFIT5, PHACTR2, SLFN5, SYK, CEBPD, C5AR1, JUN, UCP2, CPE, FZD6, APOE, CST7, PTPRC, FBXO21, SH2D1A, ADA, RNASE4, CYTIP, KLF3, ADGRF5, CCND1, TEK, ANXA1, APOD, GPR146, TIFA, ENO1, PIP4K2A, CCND2, APOL2, CTSB, PLS3, AIM2, SNRK, FAXDC2, YWHAZ, TFRC, PLVAP, CYYR1, ARHGAP29, SPTBN1, ZBTB16, DYNLT3, RGS7BP, TJP1, UACA, SOCS5, ARRB2, ELOVL1, LRRC32, HSPB1, LMO2, SNAP23, GNLY, MBNL2, PTPRB, APOLD1, PHACTR4, ACTR2, RASA2, CAV2, PYCARD, SHANK3, FCGRT, CD47, MTHFD2, HCST, ELF1, GZMK, PLPP3, ZEB1, CFD, CXCR4, RPL13, ARHGAP18, RPL38, SRSF5, DOCK8, CALHM6, HMGB2, CST3, OAZ2, RUNX3, PTPN12, GLIPR2, DYNC1I2, RPL3, CASP10, ATF3, KIDINS220, ESAM, APP, TOB1, CEMIP2, VWF, RPL37A, EHD4, CLEC2D, RPL9, IL10RA, ASAP2, NFIB, GLUL, IFNAR1, CTNNB1, HPCAL1, BIN2, LGALS1, PLAC8, EMB, CLK1, STK17A, CD69, PRXL2A, FAM107A, NR4A2, ITGB2, TCEAL9, FCN3, EHD2, CD6, RPL19, DOCK10, CD4, JCAD, GRK5, CAVIN2, PCMTD1, CPM, HIPK2, S100A16, SORL1, SERINC3, MYADM, CD3E, EEF1G, OLR1, IL2RG, SNX10, CLDN5, PLEKHA1, F11R, SLC40A1, TAGAP, TPST2, SATB1, LAT2, EML4, CLEC3B, ADAM10, SH2D3C, CTNNAL1, BTBD3, RAPGEF5, HHEX, EPAS1, PRPSAP1, PKM, TSPAN12, FUCA1, ARGLU1, CD37, NCKAP1L, RPL6, KLF6, DYNC1LI2, CTNND1, CNN3, ECSCR, RAB13, RABGAP1, NFKBIA, LTBR, FOXP1, RAMP3, CSF1R, NFIA, RGCC, NEDD9, SRGN, RRBP1, DPYSL2, CD81, TUBA4A, RPS15A, ADAM15, CPA3, DIAPH1, JPT1, CTSO, TLNRD1, TOMM7, CTSH, HPGD, RASGRP1, SEC61B, ICAM1, LCP2, LGALS3BP, PTPRG, SYTL2, DHRS7, PAG1, ARHGEF12, ITGA4, IL2RB, LITAF, TMEM100, HSPA12B, RPL37, CLIC2, BCAM, DPY19L4, DNASE2, AMOTL1, IL33, MAPK6, HCLS1, AFDN, CYFIP2, UBD, EVI2B, IER2, LSP1, FLNB, GPX4, ACVRL1, NHLRC2, TNFSF13B, HYAL2, TMSB4X, IFI16, RPS27A, ITGB1, MNDA, PTK2, STOM, TRAF3IP3, ITM2B, CD86, PABPC1, PEA15, SMAD6, ERG, AKNA, FUOM, FGD6, ENDOD1, MAGED2, CD3G, IFI30, GLIPR1, WWTR1, CDC42BPA, SH3KBP1, PPP2R5A, KIAA1671, PML, MAST4, TMCC3, DNAJB1, NKTR, IFIT1, TNS2, PAM, ARHGAP30, NACA2, CALCRL, EEF1D, RNF149, C1QTNF1, IRF1, RIPOR2, PTPRM, TNFAIP8, RPL14, HEG1, MMRN2, TXNIP, LIMS1, PRF1, IGFBP4, QKI, C1R, RARRES2, TYROBP, MAPK3, TSC22D1, S1PR1, RGS1, MECOM, RPL39, WIPI1, PCDH17, HSPG2, AIDA, PIK3R1, LAT, FLI1, HIF1A, UGCG, PEBP1, NACA, CTNNA1, RPL4, MIDEAS, EIF3H, MYCT1, IL13RA1, GPRIN3, ATPSCKMT, ARPC5, CELF2, CDH5, ELOVL5, LPXN, TAGLN2, RASIP1, GIMAP7, SERP1, MEF2A, DST, PIEZO1, ATP5F1E, GINM1, SLC44A2, BTN3A1, SELP, SLPI, WASL, MGP, CDC42SE2, PON2, ANXA6, CLIC5, FAM167B, ACTR3, RPS6, PLK2, RPS12, ITGA1, MPEG1, SOCS3, APOC1, TRIOBP, ACKR1, SAT1, IL1B, TLR4, ROCK2, LY6E, ITGA6, RPL7, GZMH, RPLP2, NKG7, ROBO4, DPP7, IFI27L2, SERPING1, SAMSN1, ECE1, TMTC1, CTSA, SPARCL1, AQP1, DDX17, NPDC1, HSPB8, VAT1, CTTNBP2NL, CDC42BPB, ABCG2, RPL27A, PREX2, AREG, DUSP5, EGFL7, DAAM1, EFHD2, CTSD, FCER1G, SERPINB1, PLEKHO1, LDB2, BCL2A1, ARL5B, DOCK2, PTPN2, TENT5C, TRAF1, RPS13, IGFBP7, STX11, LIFR, TNFAIP1, DOCK11, GARRE1, ZFP36L1, PRX, CD34, MARCKSL1, TNFAIP3, PSAP, EGR1, RHOC, GZMB, RNASE1, MYO6, CSGALNACT2, CFH, SPTLC2, CCDC69, SEMA4D, KDR, TNFRSF1A, FGL2, STX12, VAMP8, CD44, RNF122, RPL23, IQGAP2, ENTPD1, COTL1, LGALS3, KBTBD2, PDLIM5, FRZB, IL6ST, KLRD1, TBX3, LYVE1, MOB1A, C7, EMCN, SEMA6A, SLCO1B1, NET1, PFN1, LYZ, EZR, IL1R1, RPL10A, PLXND1, IFIT3, EDN1, PALMD, ITGAL, TNFRSF1B, C1QB, MS4A1, SLCO2A1, SLC38A1, CSRP1, CNN2, TNFRSF6B, EPB41L2, ARID5B, NCF4, CASKIN2, BAZ2B, NOSTRIN, NR4A3, SLC12A2, CRIP2, CYRIB, RPS28, CAPZB, DOCK9, ETS2, TMSB10, FKBP1A, BATF, TNFSF10, SETX, CD8A, CD52, HMBOX1, EMILIN2, PPP2CB, TPPP3, PLSCR4, UBA52, RBM3, RPL32, MYLK, RORA, DSTN, CD53, WAS, ARPC2, PXDN, DLC1, RPL11, SOX7, RDX, EXOC3L1, FERMT2, SERPINA1, ARHGAP15, FSCN1, RPS17, MX1, PIK3AP1, PLAAT4, CRIM1, BMPR2, CD3D, TSPAN13, LTB, RALA, RPL5, ATP6V1F, SELENON, GNG12, ELK3, RPL41, LEPR, JAM2, SPTAN1, ZFP36, KLF10, COL15A1, FLT1, CLEC14A, IFI27, SCML4, ADAMTS1, S100A4, DPYSL3, WLS, HES1, DUSP1, PTGER4, TMED3, MBNL1, RPS11, SMAP2, PRSS57, OTULINL, RASGEF1B, BEX1, IRF8, PER3, IER3, UTRN, RMDN3, GPR183, LEPROT, ID3, RAB11FIP1, RILPL2, RNASE6, FZD4, MAP3K11, SVIP, DLL4, BACE2, SEC11C, SHC1, TRIM22, AP1S2, FOXF1, CD84, KTN1, LIPA, SECTM1, EID1, CTSC, PRKCB, MS4A7, LMNA, CRYBG3, FSTL1, OAS3, CD200, BIRC3, KLF7, SKAP2, MRTFB, IRAG2, RARRES1, EEF1B2, BCL6B, MLKL, DBI, FTH1, CTSS, NEDD4, SYPL1, STC2, PLXNC1, ITGA5, FOSB, CREM, GPNMB, PIK3R3, EMP2, OAZ1, GNAQ, ENG, ATL2, CD27, MYZAP, ANO10, RGS5, LAPTM5, RPS24, SCN1B, IKZF1, NUMB, CD36, CD48, RIGI, TCEAL4, CNOT8, COL4A2, CD164, VIPR1, VCAM1, NFE2L1, CRIP1, CD68, TCF4, LST1, ALOX5AP, PTTG1IP, REV3L, WSB1, DNTTIP2, SERPINH1, RALGAPA2, MARCKS, TSPAN4, TNFSF13, PLOD1, CLIC1, ABRACL, CYFIP1, ADAMDEC1, VAMP3, RNF144B, OSM, F2R, SARAF, DUSP6, AIF1, FYB1, RAC2, JUNB, AKAP13, PARP8, PLXDC2, ACTN4, SYTL3, ADGRL2, LGMN, ITPRID2, MSL2, RPL35, YES1, APLNR, YPEL5, SHROOM4, PLTP, G0S2, RALGAPA1, CD28, RAMP2, CNDP2, KLRB1, INSIG1, DOCK1, C1QC, CXCL8, CCN2, WIPF1, ID1, LAMA4, TGFBR3, CD2AP, MSRB3, ADIRF, CLU, MACF1, HOPX, RGS2, CORO1A, EVI2A, MAN2B1, ARHGAP31, RPL36AL, CSGALNACT1, CD151, MDK, THSD1, GPR65, CRK, RAC1, RHOF, PTP4A1, ITGAX, PPM1F, REL, FCHO2, SKAP1, SLC6A4, CD93, THY1, BCL2L11, VIM, PRCP, KLF4, NRP1, SH3BGRL3, RASSF5, SERTAD1, CD2, SMURF2, LNPEP, LIMA1, LAPTM4A, PRSS23, ATP5MF, YWHAE, CA4, CSTB, COL4A1, RACK1, ARHGEF3, RALB, TSC22D3, ICOS, THBD, STK17B, CAVIN1, SGCE, ZNF518B, MCF2L, ZNF608, SLA, FTL, ARHGEF6, MAFF, CCNL1, CAPG, BEX3, SLAMF7, FNBP1L, CD109, TMEM50B, EVL, RIPOR1, LPIN1, TKT, EFNA1, SYNE2, EFNB2, ITM2A, ARPC1B, GNG11, PECAM1, IFI44L, GATA2, RRAS, TPM1, ITM2C, TIMP3, OSMR, NUPR1, LCP1, TGM2, RGL2, BAG3, OAS1, FCGR1A, KCTD12, CX3CL1, TPT1, APBB2, FCMR, ACTB, RPS23, RPS3A, ASAH1, MINDY2, LIMD2, KANK3, EMP3, PRNP, CMTM6, NCKAP1, TMEM154, EEF2, EIF3M, ARF6, ITK, EMP1, FAM107B, GRB2, SEMA3G, PDLIM1, CTTN, BCL11B, RPL15, LPAR6, SASH1, ABCB1, TMBIM1, RPL30, TFPI, TNS1, TIE1, RBPJ, ELL2, ISG20, MCTP1, SPARC, TXN, TLE1, ZNF267, ANKRD37, SERPINB6, BCR, ANXA3, LUZP1, ATP6V1G1, RPS29, NPC2, RGS3, GMFG, RPL35A, PPP1R15A, GALNT18, MYH9, FOS, PAPSS2, CALD1, CD83, IFI44, MT-CO2, SEC14L1, RPL31, PODXL, VMO1, RPL18A, TNFRSF10D, KLF2, RAI14
